Paper: PMC6752305
Gene lists read by software from the paper's tables and supplementary files (Rummagene). Names were converted to human gene symbols, whatever the organism studied; row order is not kept.

Column: 41436_2018_33_MOESM5_ESM.xlsx-Table_S2-Gene; 41436_2018_33_MOESM4_ESM.xlsx-Table_S1-Gene
Caption: several neighboring genes and were present on at least 10 chromosomes (Supplementary Tables 1, **2**)  Supplementary Table 2
Genes (382): A2ML1, ACADM, ACTN2, ACVRL1, ADSL, AGL, AHI1, AIRE, ALK, ANO5, ANOS1, AP5Z1, APC, AR, ASS1, ATL1, ATL3, ATM, ATP13A2, ATP1A2, ATP2A1, ATP6AP2, ATP7A, ATP7B, AXIN2, BAG3, BAP1, BARD1, BBS2, BBS4, BBS9, BCOR, BMPR1A, BMPR2, BRAF, BRAT1, BRCA1, BRCA2, BRIP1, CACNA1C, CALR3, CAPN3, CASK, CBS, CC2D2A, CCDC39, CCDC40, CCM2, CDC73, CDH1, CDKL5, CEP290, CFAP298, CFTR, CHCHD10, CHD2, CHD7, CHEK2, CHRNA1, CHRNA2, CHRNA4, CHRND, CLN3, CLN8, CNTN1, CNTNAP2, COL1A1, COL1A2, COL3A1, COL5A1, COL5A2, COL6A3, CORO1A, CPT2, CRPPA, CSTB, CTC1, CTNNA3, CTNS, DBT, DCLRE1C, DEPDC5, DICER1, DIS3L2, DKC1, DMD, DNAAF1, DNAAF4, DNAAF5, DNAH11, DNAH5, DNAI2, DNAJB2, DNAJC5, DNAL1, DNM2, DOCK8, DOK7, DRC4, DSC2, DYNC2H1, DYRK1A, EDA, EEF1A2, ELAC2, ELN, EMD, ENG, EPCAM, EPM2A, ERCC4, EXT2, EYA4, FA2H, FANCA, FANCC, FANCD2, FANCF, FANCG, FANCI, FARS2, FBN1, FBN2, FGD4, FH, FHL1, FIG4, FKRP, FLCN, FLNA, FOXC1, FOXG1, GAA, GABRB3, GABRD, GABRG2, GALC, GALNT12, GALT, GATA2, GATA4, GCH1, GDAP1, GDF2, GJA3, GJA5, GJB1, GLA, GLDC, GLIS2, GNB4, GPC3, GPHN, GREM1, GRIN2A, HCN1, HEXA, HJV, HRAS, HSPD1, IDS, IL10RB, INF2, INVS, IQSEC2, IRAK4, IRF6, ITGA7, JPH2, KCNE1, KCNE2, KCNE5, KCNH2, KCNJ10, KCNQ1, KCNQ2, KCTD7, KIF1A, KIT, KPNA7, KRIT1, L1CAM, LAMA2, LAMP2, LDB3, LDLR, LIAS, LIG4, LIMS2, LMNA, LMOD3, LPIN2, LRBA, LRSAM1, MAX, MCCC2, MECP2, MED12, MED13L, MEF2C, MEN1, MET, MFN2, MFSD8, MLH1, MRE11, MSH2, MSH6, MTO1, MUSK, MUTYH, MYBPC3, MYH11, MYH6, MYH7, MYL2, MYOM1, MYOZ2, NBN, NEB, NEBL, NEDD4L, NF1, NF2, NFIX, NHS, NIPA1, NIPBL, NKX2-5, NLRP12, NME8, NMNAT1, NOTCH1, NPHP1, NPRL3, NR0B1, NRXN1, NSD1, ODAD2, OFD1, PAH, PALB2, PALLD, PCCA, PCDH19, PCSK9, PDGFRA, PDLIM3, PIGO, PIK3AP1, PIK3CA, PITX2, PKD2, PKHD1, PKP2, PLCB1, PLEC, PLN, PLOD1, PLP1, PMP22, PMS2, POLD1, POLE, POMGNT1, POMK, POT1, PRDM16, PREPL, PRKAG2, PRKG1, PRKN, PRODH, PROS1, PRRT2, PRSS1, PTCH1, PTEN, PTPN11, RAB27A, RAD50, RAD51C, RAD51D, RAF1, RASA1, RB1, RBM20, RECQL4, REEP1, RET, RETREG1, RINT1, RIT1, RPGR, RPL26, RPL35A, RSPH1, RTEL1, RUNX1, RYR2, RYR3, SAMHD1, SATB2, SBF2, SCN10A, SCN1A, SCN4A, SCN5A, SCN9A, SDHB, SDHC, SDHD, SEMA3E, SERPINC1, SGCB, SGCE, SGCG, SH3TC2, SIK1, SLC19A3, SLC25A46, SLC35A2, SLC5A7, SLX4, SMAD3, SMAD4, SMARCA4, SMARCB1, SMN1, SOS1, SOX2, SPAG1, SPAST, SPG11, SPG7, SPINK1, SPRED1, SRPX2, STK11, STRADA, STX1B, STXBP1, SYN1, SZT2, TBC1D24, TBX1, TBX5, TCF4, TCOF1, TECPR2, TERT, TFG, TGFB3, TGFBR1, THAP1, TMC8, TMEM127, TMEM231, TMEM43, TNNI3, TP53, TRDN, TRIM2, TRIM32, TRPM4, TSC1, TSC2, TWIST1, TXNRD2, UBE3A, VHL, VPS13B, WASHC5, WNT10A, WRN, WT1, WWOX, XPNPEP3, XRCC2, YARS1, ZEB2, ZIC3

Column: 41436_2018_33_MOESM6_ESM.xlsx-Table_S3-Gene
Caption: Genes for hereditary cancer syndromes showed a high (8.**3**)  Supplementary Table 3
Genes (1498): A2ML1, AARS1, ABAT, ABCC9, ABCD1, ABCD4, ABCG5, ABCG8, ABRAXAS1, ACAD8, ACADM, ACADS, ACADSB, ACADVL, ACAT1, ACD, ACOX1, ACP5, ACSF3, ACTA1, ACTA2, ACTB, ACTC1, ACTG1, ACTN2, ACVR2B, ACVRL1, ADA, ADA2, ADAM17, ADAMTS2, ADAR, ADSL, AFF4, AFG2A, AGA, AGK, AGL, AGPS, AGRN, AHCY, AHI1, AICDA, AIFM1, AIPL1, AIRE, AK2, AKAP9, AKT1, AKT2, AKT3, ALDH18A1, ALDH1A3, ALDH4A1, ALDH5A1, ALDH7A1, ALDOA, ALDOB, ALG1, ALG11, ALG12, ALG13, ALG14, ALG2, ALG3, ALG6, ALG8, ALG9, ALK, ALMS1, ALS2, AMACR, AMN, AMPD1, AMPD2, AMT, ANK2, ANKRD1, ANKRD11, ANKS6, ANO3, ANO5, ANOS1, AP1S1, AP3B1, AP4B1, AP4E1, AP4M1, AP4S1, AP5Z1, APC, APOB, APP, AR, ARG1, ARHGEF15, ARHGEF9, ARL13B, ARL6, ARL6IP1, ARSA, ARSB, ARSI, ARSL, ARX, ASAH1, ASL, ASPA, ASS1, ATL1, ATL3, ATM, ATP13A2, ATP1A2, ATP1A3, ATP2A1, ATP6AP2, ATP6V0A2, ATP7A, ATP7B, ATRX, AUH, AXIN2, B2M, B3GALNT2, B3GALT6, B3GAT3, B3GLCT, B4GALNT1, B4GALT1, B4GALT7, B4GAT1, B9D1, B9D2, BAG3, BAP1, BARD1, BBS1, BBS10, BBS12, BBS2, BBS4, BBS5, BBS7, BBS9, BCKDHA, BCKDHB, BCKDK, BCL10, BCOR, BFSP1, BFSP2, BICD2, BIN1, BLM, BLNK, BLOC1S6, BMP4, BMPR1A, BMPR1B, BMPR2, BRAF, BRAT1, BRCA1, BRCA2, BRIP1, BSCL2, BTD, BTK, BUB1B, C12orf57, C19orf12, C1GALT1C1, CA5A, CACNA1A, CACNA1C, CACNA1H, CACNA1S, CACNA2D1, CACNA2D2, CACNB2, CACNB4, CALM1, CALM2, CALM3, CALR3, CAPN3, CARD11, CARD14, CARD9, CARS2, CASK, CASP10, CASP8, CASQ2, CASR, CAV1, CAV3, CBL, CBS, CC2D2A, CCDC39, CCDC40, CCDC78, CCM2, CCNO, CCT5, CD247, CD27, CD320, CD3D, CD3E, CD3G, CD40LG, CD79A, CD79B, CD8A, CDC73, CDH1, CDK4, CDKL5, CDKN1B, CDKN1C, CDON, CEBPA, CEBPE, CEP104, CEP120, CEP164, CEP290, CEP41, CEP57, CEP83, CERS1, CFAP298, CFAP52, CFAP53, CFL2, CFTR, CHAT, CHCHD10, CHCHD2, CHD2, CHD7, CHEK2, CHIT1, CHKB, CHMP2B, CHMP4B, CHRM2, CHRNA1, CHRNA2, CHRNA4, CHRNB1, CHRNB2, CHRND, CHRNE, CHST14, CHST3, CHST6, CHSY1, CIITA, CIZ1, CLCN1, CLCN4, CLN3, CLN5, CLN6, CLN8, CLPB, CNTN1, CNTN2, CNTNAP2, COASY, COG1, COG2, COG4, COG5, COG6, COG7, COG8, COL12A1, COL1A1, COL1A2, COL3A1, COL5A1, COL5A2, COL6A1, COL6A2, COL6A3, COLQ, COPA, COQ4, CORO1A, CP, CPA6, CPLANE1, CPS1, CPT1A, CPT1C, CPT2, CR2, CRB1, CREBBP, CRELD1, CRPPA, CRTAP, CRX, CRYAA, CRYAB, CRYBA1, CRYBA4, CRYBB1, CRYBB2, CRYBB3, CRYGB, CRYGC, CRYGD, CRYGS, CSF2RA, CSF3R, CSPP1, CSRP3, CSTB, CTC1, CTDP1, CTF1, CTLA4, CTNNA1, CTNNA3, CTNS, CTPS1, CTRC, CTSA, CTSC, CTSD, CTSF, CTSK, CUBN, CUL4B, CXCR4, CYBA, CYBB, CYP1B1, CYP27A1, CYP2U1, CYP7B1, D2HGDH, DAG1, DBH, DBT, DCAF17, DCDC2, DCLRE1B, DCLRE1C, DCTN1, DDC, DDHD1, DDHD2, DDOST, DECR1, DEPDC5, DES, DHCR7, DHDDS, DHH, DHTKD1, DIAPH1, DICER1, DIS3L2, DKC1, DLAT, DLD, DMD, DNAAF1, DNAAF11, DNAAF19, DNAAF2, DNAAF3, DNAAF4, DNAAF5, DNAH1, DNAH11, DNAH5, DNAH8, DNAI1, DNAI2, DNAJB2, DNAJB6, DNAJC19, DNAJC5, DNAJC6, DNAL1, DNM1, DNM2, DNMT1, DNMT3A, DNMT3B, DOCK2, DOCK7, DOCK8, DOK7, DOLK, DPAGT1, DPM1, DPM2, DPM3, DRC1, DRC2, DRC4, DRD2, DSC2, DSE, DSG2, DSP, DST, DTNA, DYNC1H1, DYNC2H1, DYNC2I1, DYNC2I2, DYRK1A, DYSF, EDA, EDAR, EDARADD, EED, EEF1A2, EFEMP2, EFHC1, EGFR, EGLN1, EGR2, EHMT1, ELAC2, ELANE, ELN, ELP1, EMD, ENG, ENO3, ENTPD1, EOGT, EP300, EPCAM, EPG5, EPHA2, EPM2A, ERCC4, ERF, ERLIN1, ERLIN2, ETFA, ETFB, ETFDH, ETHE1, EVC, EVC2, EXOSC3, EXT1, EXT2, EYA1, EYA4, EZH2, F2, F5, F9, FA2H, FADD, FAH, FANCA, FANCB, FANCC, FANCD2, FANCE, FANCF, FANCG, FANCI, FANCL, FANCM, FARS2, FAS, FASLG, FASN, FBN1, FBN2, FBP1, FBXO38, FBXO7, FERMT3, FGD4, FGFR1, FGFR2, FGFR3, FH, FHL1, FHL2, FIG4, FKBP14, FKRP, FKTN, FLCN, FLNA, FLNC, FLRT1, FOLR1, FOXC1, FOXE3, FOXG1, FOXH1, FOXN1, FOXP3, FPR1, FRRS1L, FTCD, FTL, FUCA1, FUS, FYCO1, G6PC1, G6PC3, G6PD, GAA, GABBR2, GABRA1, GABRA6, GABRB2, GABRB3, GABRD, GABRG2, GAD1, GAL, GALC, GALE, GALK1, GALNS, GALNT12, GALNT3, GALT, GAMT, GAN, GATA1, GATA2, GATA4, GATA6, GATAD1, GATM, GBA2, GBE1, GCDH, GCH1, GCNT2, GCSH, GDAP1, GDF1, GDF2, GDF3, GDF6, GFI1, GFPT1, GJA1, GJA3, GJA5, GJA8, GJB1, GJB6, GJC2, GLA, GLB1, GLDC, GLI2, GLI3, GLIS2, GLRA1, GLRB, GLUD1, GLUL, GM2A, GMPPA, GMPPB, GNAL, GNAO1, GNB4, GNE, GNMT, GNPAT, GNPTAB, GNPTG, GNS, GOSR2, GPC3, GPD1L, GPHN, GREM1, GRHL3, GRIN1, GRIN2A, GRIN2B, GRN, GSS, GUCY2D, GUSB, GYG1, GYS1, GYS2, HADH, HADHA, HADHB, HAMP, HAND1, HARS1, HAX1, HCFC1, HCN1, HCN4, HDAC8, HESX1, HEXA, HEXB, HFE, HGD, HGSNAT, HIBCH, HINT1, HJV, HLCS, HMGCL, HMGCS2, HNRNPA2B1, HNRNPDL, HNRNPU, HOXB13, HPCA, HPD, HPRT1, HRAS, HSD17B10, HSD17B4, HSF4, HSPB1, HSPB3, HSPB8, HSPD1, HYAL1, HYCC1, IBA57, ICOS, IDH2, IDS, IDUA, IER3IP1, IFIH1, IFNGR1, IFNGR2, IFT122, IFT140, IFT172, IFT80, IGHMBP2, IGLL1, IKBKB, IL10, IL10RA, IL10RB, IL12B, IL12RB1, IL17F, IL17RA, IL17RC, IL1RN, IL21, IL21R, IL2RA, IL2RG, IL36RN, IL7R, ILK, IMPDH1, INF2, INPP5E, INVS, IQCB1, IQSEC2, IRAK4, IRF6, IRF7, IRF8, ISG15, ITCH, ITGA2B, ITGA7, ITGB2, ITGB3, ITK, ITPA, IVD, JAG1, JAGN1, JAK3, JMJD1C, JPH2, JUP, KANSL1, KAT6B, KBTBD13, KCNA1, KCNA2, KCNA5, KCNB1, KCNC1, KCND2, KCND3, KCNE1, KCNE2, KCNE3, KCNE5, KCNH2, KCNH5, KCNJ10, KCNJ13, KCNJ2, KCNJ5, KCNJ8, KCNK3, KCNMA1, KCNQ1, KCNQ2, KCNQ3, KCNT1, KCTD17, KCTD7, KDM5C, KDM6A, KIAA0586, KIF1A, KIF1B, KIF1C, KIF5A, KIF7, KIT, KLHL40, KLHL41, KMT2D, KPNA7, KPTN, KRAS, KRIT1, L1CAM, L2HGDH, LAMA2, LAMA4, LAMB2, LAMP2, LAMTOR2, LARGE1, LAS1L, LCA5, LCK, LDB3, LDHA, LDLR, LDLRAP1, LEFTY2, LFNG, LGI1, LIAS, LIG4, LIM2, LIMS2, LIPA, LITAF, LMBRD1, LMNA, LMNB2, LMOD3, LPIN2, LRAT, LRBA, LRP4, LRRC10, LRRK2, LRSAM1, LTBP3, LYST, MAB21L2, MAF, MAG, MAGT1, MALT1, MAN1B1, MAN2B1, MANBA, MAOA, MAP2K1, MAP2K2, MAP3K1, MAP3K14, MAPT, MASP1, MAT1A, MAT2A, MATR3, MAX, MBD5, MC1R, MCCC1, MCCC2, MCEE, MCIDAS, MCOLN1, MDM2, MECP2, MED12, MED13L, MED25, MEF2C, MEFV, MEGF10, MEGF8, MEIS2, MEN1, MET, MFN2, MFRP, MFSD8, MGAT2, MIP, MITF, MKKS, MKS1, MLH1, MLH3, MLYCD, MMAA, MMAB, MMACHC, MMADHC, MMUT, MOCOS, MOCS1, MOGS, MORC2, MPC1, MPDU1, MPI, MPL, MPZ, MRE11, MSH2, MSH6, MSX1, MSX2, MTHFR, MTM1, MTMR2, MTO1, MTOR, MTR, MTRFR, MTRR, MUSK, MUTYH, MVK, MYBPC3, MYD88, MYF6, MYH11, MYH2, MYH6, MYH7, MYL2, MYL3, MYL4, MYLK, MYLK2, MYOM1, MYOT, MYOZ2, MYPN, NADK2, NAGA, NAGLU, NAGS, NBN, NCF2, NCF4, NDRG1, NEB, NEBL, NECAP1, NEDD4L, NEFL, NEK1, NEK8, NEU1, NEXMIF, NEXN, NF1, NF2, NFAT5, NFIX, NFKB2, NFKBIA, NFU1, NGF, NGLY1, NHEJ1, NHLRC1, NHP2, NHS, NIPA1, NIPBL, NKX2-5, NKX2-6, NLRC4, NLRP12, NLRP3, NME8, NMNAT1, NOD2, NODAL, NOP10, NOTCH1, NOTCH2, NPC1, NPC2, NPHP1, NPHP3, NPHP4, NPPA, NPR2, NPRL3, NR0B1, NR2F2, NR5A1, NRAS, NRXN1, NSD1, NSDHL, NT5C2, NTRK1, NUS1, OAT, OCRL, ODAD1, ODAD2, ODAD3, OFD1, OGDH, OPA3, OPLAH, OPTN, ORAI1, OTC, OTX2, OXCT1, P3H1, PACS1, PAH, PALB2, PALLD, PANK2, PAPSS2, PARK7, PARN, PAX2, PAX6, PAX9, PC, PCBD1, PCCA, PCCB, PCDH19, PCSK9, PDCD10, PDE6D, PDGFRA, PDGFRB, PDHA1, PDHB, PDHX, PDK3, PDLIM3, PDP1, PEX1, PEX10, PEX12, PEX13, PEX14, PEX16, PEX19, PEX2, PEX26, PEX3, PEX5, PEX6, PEX7, PFKM, PFN1, PGAM2, PGAP1, PGM1, PGM3, PHF6, PHGDH, PHKA1, PHKA2, PHKB, PHKG2, PHOX2B, PHYH, PIGA, PIGG, PIGL, PIGM, PIGN, PIGO, PIGQ, PIGT, PIGV, PIGW, PIK3AP1, PIK3CA, PIK3CD, PIK3R1, PIK3R2, PINK1, PITX2, PITX3, PKD2, PKHD1, PKP2, PLA2G6, PLCB1, PLCG2, PLEC, PLEKHG5, PLEKHM2, PLN, PLOD1, PLP1, PMM2, PMP22, PMS2, PNKD, PNKP, PNP, PNPLA2, PNPLA6, PNPO, POFUT1, POGLUT1, POLD1, POLE, POLG, POMGNT1, POMGNT2, POMK, POMT1, POMT2, POR, POT1, PPM1K, PPT1, PQBP1, PRDM12, PRDM16, PRDM8, PREPL, PRF1, PRICKLE1, PRICKLE2, PRIMA1, PRKAG2, PRKAR1A, PRKCD, PRKDC, PRKG1, PRKN, PRKRA, PRNP, PROC, PRODH, PROKR2, PROS1, PRPH2, PRPS1, PRRT2, PRSS1, PRSS56, PRX, PSAP, PSAT1, PSEN1, PSEN2, PSMB8, PSPH, PSTPIP1, PTCH1, PTCH2, PTEN, PTPN11, PTPRC, PTS, PURA, PXDN, PYGL, PYGM, QDPR, RAB23, RAB27A, RAB3GAP2, RAB7A, RAC2, RAD21, RAD50, RAD51C, RAD51D, RAF1, RAG1, RAG2, RANBP2, RANGRF, RAPSN, RARB, RASA1, RAX, RB1, RBCK1, RBFOX1, RBFOX3, RBM20, RBM8A, RD3, RDH12, RECQL4, REEP1, REEP2, RELN, RET, RETREG1, RFT1, RFX5, RFXANK, RFXAP, RHOH, RINT1, RIT1, RNASEH2A, RNASEH2B, RNASEH2C, RNF125, ROGDI, RORC, RPE65, RPGR, RPGRIP1, RPGRIP1L, RPL11, RPL26, RPL35A, RPL5, RPN2, RPS10, RPS19, RPS24, RPS26, RPS6KA3, RPS7, RRAS, RSPH1, RSPH3, RSPH4A, RSPH9, RTEL1, RTN2, RUNX1, RXYLT1, RYR1, RYR2, RYR3, SACS, SALL1, SALL4, SAMHD1, SATB2, SBF2, SCARB2, SCN10A, SCN11A, SCN1A, SCN1B, SCN2A, SCN2B, SCN3A, SCN3B, SCN4A, SCN4B, SCN5A, SCN8A, SCN9A, SDCCAG8, SDHAF2, SDHB, SDHC, SDHD, SEC23A, SEC23B, SELENON, SEMA3E, SERAC1, SERPINA1, SERPINC1, SERPINI1, SETD2, SETX, SGCA, SGCB, SGCD, SGCE, SGCG, SGSH, SH2D1A, SH3BP2, SH3TC2, SHH, SHOC2, SIGMAR1, SIK1, SIL1, SIX1, SIX3, SKI, SLC12A5, SLC13A5, SLC16A2, SLC17A5, SLC19A3, SLC22A5, SLC25A1, SLC25A12, SLC25A13, SLC25A15, SLC25A19, SLC25A20, SLC25A22, SLC25A46, SLC26A2, SLC29A3, SLC2A1, SLC2A10, SLC2A2, SLC33A1, SLC35A1, SLC35A2, SLC35A3, SLC35C1, SLC35D1, SLC37A4, SLC39A13, SLC3A1, SLC40A1, SLC52A1, SLC52A2, SLC52A3, SLC5A1, SLC5A7, SLC6A1, SLC6A3, SLC6A5, SLC6A8, SLC6A9, SLC7A7, SLC7A9, SLC9A6, SLMAP, SLX4, SMAD3, SMAD4, SMAD6, SMAD9, SMARCA4, SMARCAL1, SMARCB1, SMARCE1, SMC1A, SMC3, SMCHD1, SMN1, SMPD1, SNAP25, SNCA, SNTA1, SNX27, SOD1, SOS1, SOS2, SOX2, SOX9, SP110, SPAG1, SPART, SPAST, SPATA7, SPG11, SPG21, SPG7, SPINK1, SPINK5, SPR, SPRED1, SPTAN1, SPTLC1, SPTLC2, SQSTM1, SRD5A2, SRD5A3, SRPX2, SRY, SSR4, ST3GAL3, ST3GAL5, STAC3, STAT1, STAT2, STAT3, STAT5B, STIM1, STING1, STK11, STK4, STRA6, STRADA, STT3A, STT3B, STX11, STX1B, STXBP1, STXBP2, SUCLA2, SUCLG1, SUFU, SUMF1, SUN1, SUN2, SUOX, SURF1, SYN1, SYNE1, SYNE2, SYNGAP1, SYNJ1, SZT2, TAP1, TAP2, TAPBP, TARDBP, TAT, TBC1D24, TBK1, TBL1XR1, TBX1, TBX3, TBX5, TCAP, TCF4, TCN1, TCN2, TCOF1, TCTN1, TCTN2, TCTN3, TDRD7, TECPR2, TERT, TFG, TFR2, TGFB2, TGFB3, TGFBR1, TGFBR2, TGIF1, TH, THAP1, TIA1, TICAM1, TINF2, TLR3, TMC6, TMC8, TMEM127, TMEM138, TMEM165, TMEM216, TMEM231, TMEM237, TMEM43, TMEM67, TMEM70, TMPO, TNFRSF13B, TNFRSF13C, TNFRSF1A, TNFRSF4, TNFSF12, TNNC1, TNNI3, TNNT1, TNNT2, TNPO3, TOR1A, TOR1AIP1, TP53, TP63, TPK1, TPM1, TPM2, TPM3, TPP1, TPP2, TRAF3, TRAF3IP2, TRAPPC11, TRDN, TREX1, TRIM2, TRIM32, TRIP11, TRNT1, TRPM4, TRPS1, TRPV4, TSC1, TSC2, TTC21B, TTC7A, TTC8, TTN, TTR, TUBB4A, TULP1, TUSC3, TWIST1, TXNRD2, TYK2, UBA1, UBE3A, UBQLN2, UMPS, UNC13D, UNC93B1, UNG, UPF3B, USP8, VAMP1, VAPB, VAX1, VCL, VCP, VHL, VIM, VMA21, VPS13B, VPS35, VPS37A, VPS45, VRK1, VSX2, WAS, WASHC5, WDPCP, WDR19, WDR35, WDR45, WIPF1, WNK1, WNT10A, WRN, WT1, WWOX, XDH, XIAP, XPNPEP3, XRCC2, XYLT1, YARS1, ZAP70, ZBTB24, ZDHHC9, ZEB2, ZFPM2, ZFR, ZFYVE26, ZFYVE27, ZIC2, ZIC3, ZMYND10, ZNF423

Column: 41436_2018_33_MOESM8_ESM.xlsx-Table_S5-Gene; 41436_2018_33_MOESM9_ESM.xlsx-Table_S6-Gene; 41436_2018_33_MOESM10_ESM.xlsx-Table_S7-Gene
Caption: clinical phenotype were also sequenced on our NGS assays. We de-identified data for all 1**5**  Supplementary Table 5
Genes (595): A2ML1, AARS1, ABAT, ABCC9, ABCD1, ABCD4, ABRAXAS1, ACAT1, ACTB, ACTC1, ACTN2, ACVRL1, ADA2, ADAMTS2, ADSL, AFG2A, AGL, AGRN, AHCY, AHI1, AKAP9, ALDH1A3, ALDH7A1, ALG1, ALG14, ALMS1, ALS2, AMN, ANK2, ANKRD1, ANO3, ANOS1, AP4B1, AP4E1, AP4M1, AP4S1, AP5Z1, APC, APP, AR, ARHGEF9, ARL13B, ARL6, ARL6IP1, ARSA, ARX, ASAH1, ASPA, ATL1, ATL3, ATM, ATP13A2, ATP1A2, ATP1A3, ATP2A1, ATP6AP2, ATRX, B3GLCT, B9D1, BAG3, BARD1, BBS1, BBS10, BBS2, BBS4, BBS5, BBS9, BCOR, BFSP1, BICD2, BLM, BRAF, BRCA1, BRCA2, BSCL2, BUB1B, C19orf12, CACNA1C, CACNA1S, CACNA2D1, CACNA2D2, CACNB2, CACNB4, CALM2, CALR3, CASQ2, CAV3, CBL, CBS, CC2D2A, CCDC39, CCDC40, CCT5, CDH1, CDK4, CDKL5, CEP290, CFAP298, CFTR, CHAT, CHCHD10, CHCHD2, CHD2, CHEK2, CHRNA1, CHRNA2, CHRNA4, CHRNB1, CHRNB2, CHRND, CHST14, CHST6, CHSY1, CIZ1, CLCN1, CLCN4, CLN3, CLN5, CLN8, CNTN1, CNTNAP2, COL3A1, COL5A1, COL6A1, COL6A2, COLQ, CPT1C, CRELD1, CRPPA, CRTAP, CRYAA, CRYAB, CRYBA4, CRYBB1, CRYBB2, CRYBB3, CRYGD, CSRP3, CSTB, CTC1, CTF1, CTNNA3, CTRC, CTSD, CUBN, CYP1B1, CYP2U1, CYP7B1, DCLRE1C, DDHD1, DDHD2, DEPDC5, DHTKD1, DICER1, DIS3L2, DMD, DNAAF1, DNAAF19, DNAAF2, DNAAF3, DNAAF4, DNAAF5, DNAH11, DNAH5, DNAH8, DNAI1, DNAI2, DNAJC6, DNAL1, DNM2, DOCK8, DOK7, DPM2, DRC1, DRC2, DSC2, DSP, DTNA, DYNC1H1, DYNC2H1, EDARADD, EFHC1, EGR2, ELAC2, ELANE, ELN, ELP1, EMD, ENG, ENTPD1, EPCAM, EPM2A, EYA4, F9, FA2H, FANCA, FANCB, FANCD2, FANCE, FANCL, FANCM, FBN1, FBN2, FBXO7, FGD4, FH, FHL1, FIG4, FKRP, FKTN, FLNA, FOXH1, FTCD, FTL, GABRA1, GABRB3, GALC, GALK1, GAMT, GAN, GATA4, GATA6, GCH1, GCNT2, GCSH, GDAP1, GDF1, GDF2, GDF3, GFPT1, GJA1, GJA5, GJA8, GLB1, GLDC, GLIS2, GNAL, GNAO1, GNB4, GNE, GNPTAB, GPC3, GRIN1, GRIN2A, GUCY2D, GUSB, HAMP, HCN1, HEXA, HEXB, HFE, HINT1, HJV, HLCS, HNRNPA2B1, HRAS, HSPB1, HSPB3, HSPB8, HSPD1, HYCC1, IDS, IFIH1, IFT80, IGHMBP2, IGLL1, ILK, INF2, INPP5E, INVS, IQCB1, IQSEC2, ITGA2B, ITGB3, IVD, JPH2, KANSL1, KAT6B, KCNA5, KCNE1, KCNE2, KCNE3, KCNH2, KCNH5, KCNJ10, KCNJ5, KCNJ8, KCNK3, KCNQ1, KCNQ2, KCNQ3, KCNT1, KCTD17, KCTD7, KDM6A, KIF1A, KLHL40, KLHL41, KPNA7, L1CAM, LAMA4, LAMB2, LARGE1, LAS1L, LCA5, LDB3, LDLR, LDLRAP1, LEFTY2, LFNG, LIAS, LIM2, LITAF, LPIN2, LRBA, LRP4, LRRK2, LRSAM1, LYST, MAB21L2, MAP2K1, MAP2K2, MATR3, MBD5, MC1R, MECP2, MED12, MED13L, MED25, MEIS2, MFN2, MFSD8, MKKS, MKS1, MLH1, MLH3, MOGS, MPI, MPZ, MTHFR, MTMR2, MTO1, MTOR, MTRFR, MUSK, MYBPC3, MYH11, MYH2, MYH6, MYH7, MYL2, MYLK, MYLK2, MYOM1, MYOZ2, MYPN, NBN, NDRG1, NEBL, NEDD4L, NEFL, NEK8, NEXN, NF1, NF2, NHLRC1, NHS, NIPA1, NIPBL, NLRP12, NME8, NODAL, NPHP1, NPHP3, NPHP4, NPPA, NR2F2, NRAS, NRXN1, NSD1, NTRK1, NUS1, ODAD1, ODAD2, ODAD3, OFD1, OPTN, OTC, PARK7, PAX2, PCDH19, PCSK9, PDGFRA, PDK3, PDLIM3, PHKA2, PHOX2B, PIGW, PIK3CA, PKHD1, PKP2, PLCB1, PLEKHM2, PLN, PLOD1, PMP22, PNKD, PNPLA6, POLD1, POLE, POMGNT1, POMT1, PPT1, PRDM16, PREPL, PRKAG2, PRKG1, PRKN, PRNP, PROC, PRODH, PROKR2, PROS1, PRPS1, PRRT2, PRSS1, PRX, PSEN1, PTCH2, PTPN11, PTS, RAB3GAP2, RAB7A, RAD21, RAD50, RAF1, RANGRF, RASA1, RBFOX1, RBM20, RBM8A, RECQL4, REEP1, RET, RNASEH2B, ROGDI, RPGRIP1, RPGRIP1L, RPL26, RPL35A, RPS10, RPS7, RRAS, RSPH1, RSPH4A, RSPH9, RUNX1, RYR1, RYR2, SACS, SBF2, SCARB2, SCN10A, SCN11A, SCN1A, SCN4B, SCN5A, SCN8A, SCN9A, SDCCAG8, SDHB, SEC23B, SEMA3E, SETX, SGCD, SIK1, SIL1, SKI, SLC17A5, SLC25A12, SLC25A22, SLC29A3, SLC2A10, SLC33A1, SLC35A2, SLC3A1, SLC40A1, SLC52A2, SLC52A3, SLC5A7, SLC6A3, SLC6A8, SLC9A6, SLMAP, SLX4, SMAD3, SMAD4, SMAD6, SMAD9, SMARCA4, SMARCAL1, SMARCB1, SMC1A, SMCHD1, SMN1, SNCA, SNTA1, SOS1, SP110, SPAG1, SPART, SPAST, SPG11, SPG21, SPG7, SPINK1, SPRED1, SPTAN1, SPTLC1, SPTLC2, SQSTM1, SRPX2, SSR4, ST3GAL3, STAT5B, STK11, SUCLA2, SUCLG1, SUFU, SYNE2, SZT2, TBC1D24, TBK1, TBX1, TBX5, TCF4, TCOF1, TCTN1, TCTN2, TECPR2, TERT, TFG, TFR2, TGFB2, TGFBR1, TGFBR2, TLR3, TMEM127, TMEM216, TMEM231, TMEM43, TMEM67, TNFRSF13B, TNNC1, TNNI3, TNNT1, TOR1A, TP53, TPM2, TPP1, TRDN, TRIM2, TRIM32, TRPM4, TRPV4, TSC2, TTC21B, TTC8, TTN, TUBB4A, TXNRD2, UBE3A, UPF3B, USP8, VAMP1, VAPB, VCL, VHL, VPS13B, VPS35, VPS37A, VSX2, WASHC5, WDPCP, WNK1, WNT10A, WRN, WWOX, XPNPEP3, XRCC2, YARS1, ZFPM2, ZFYVE26, ZFYVE27, ZMYND10
